Paper: PMC9986074
Gene lists read by software from the paper's tables and supplementary files (Rummagene). Names were converted to human gene symbols, whatever the organism studied; row order is not kept.

Column: CAS-114-793-s001.docx-0-Gene
Caption: Detailed Materials and Methods are shown in Appendix **S1**  Appendix S1. Table S1.The primers used in the study. Table S2. The top20 differentially expressed genes after knocking down NFIB inSMMC‐7721 cells by gene microarray profiling. Table S3. Univariate Cox proportional hazards regression model. Figure S1. The gene manipulation validation results. Figure S2. NFIB promotes colony formation, invasion and meanwhile decrease sorafenib sensitivity. Figure S3. NFIB upregulates NDUFA4L2 in HCC. Figure S4. NFIB reduces ROS load in sorafenib‐treated HCC cells. Figure S5. NDUFA4L2 promotes the proliferation and decreases apoptosis of HCC cells. Figure S6. The prognostic value of NFIB in HCC  Click here for additional data file
Genes (21): ASIC2, CA9, CD247, COXFA4L2, CSN2, CXCL8, DRD5, FCN3, FUT1, GAPDH, GDF15, GLYATL2, IDO1, IL6, KMO, NCR1, NFIB, PTCH1, PTCH2, PTGS2, SLIT1

Column: CAS-114-793-s001.docx-1-Gene
Genes (21): AQP9, AURKC, BMPR1B, CA9, CFAP95, CGA, COXFA4L2, CXCL8, ENAH, IFI27, IFI44L, IYD, LRRC31, NECAB1, OR2K2, OR7A5, S100A7A, SLIT1, TCIM, TMOD2, ZP4
